Gene lists read by software from the paper's tables and supplementary files (Rummagene). Names were converted to human gene symbols, whatever the organism studied; row order is not kept.

Genes (35): BHLHE40 CHD1 CHD2 CTCF E2F4 ELF1 EP300 ETS1 GABPA GATA1 HCFC1 IRF4 JUN JUND KAT2A MAFK MAX MAZ MEF2A MXI1 MYB MYC NRF1 RAD21 RCOR1 SIN3A SMC3 TAL1 TBP TCF12 UBTF USF1 USF2 ZC3H11A ZMIZ1
Column: jpr-14-1813.nxml--TF
Caption: 277 DEG–TF pairs were found among 54 DEGs and 32 TF. As shown in **Table 3**  Result of TF-DEGs ConnectionMYBZMIZ1HCFC1MYCNRF1SIN3ACHD1MAZMXI1TBPEP300MEF2ARCOR1ELF1KAT2AMAXTCF12UBTFIRF4BHLHE40CHD2JUNUSF1GATA1ZC3H11ACTCFJUNDUSF2ETS1GABPARAD21SMC3TAL1E2F4MAFK

Paper: PMC8217596
